Gene lists read by software from the paper's tables and supplementary files (Rummagene). Names were converted to human gene symbols, whatever the organism studied; row order is not kept.

Genes (352): ABI3, ABRACL, ACAA1, ADA, ADGRE2, ADGRE5, ADK, AGTRAP, AIF1, AKIRIN2, AP1M1, AP2A1, APOBEC3A, ARHGAP30, ARHGEF1, ARL4A, ARPC2, ARPC3, ARRB1, ASAH1, ATG16L2, B2M, BCL2A1, BID, BIN2, BIRC3, BTN3A2, C11orf21, C19orf38, C5AR1, C5AR2, CALHM6, CALM2, CAMK1, CAPNS1, CARD16, CASP1, CCDC69, CCND3, CD300E, CD37, CD48, CD52, CD55, CD79B, CDC42, CDH23, CDKN1C, CDKN2D, CEBPB, CEMIP2, CFD, CFP, CHST15, CKB, CLEC12A, CLIP4, CNIH4, CORO1A, COTL1, CPPED1, CSGALNACT2, CSK, CTSS, CYFIP2, CYRIA, CYTIP, DCP2, DENND10, DOCK5, DPEP2, DRAP1, DUSP1, DUSP6, EAF2, EEF1A1, EEF1D, EEF2, EIF1, EMP3, ERGIC1, EVI2B, FAM110A, FAM117B, FCER1G, FCGR3A, FCN1, FGD2, FGR, FKBP1A, FLNA, FPR2, FRAT1, FSAF1, FTH1, FYN, GCH1, GIMAP1, GIMAP2, GIMAP7, GMFG, GNG2, GPBAR1, GRK2, GRK3, GRK6, H3-3A, HCK, HECA, HES1, HES4, HK3, HLA-C, HLA-E, HLA-F, HYCC1, ICAM2, ICAM3, ICAM4, IFI30, IFITM2, IFITM3, INSR, IQSEC1, IRAK3, IRF1, ITGAL, JPT1, KCNAB2, KCNE1, KCNE3, KCNJ2, KDM1B, KIAA0513, KLF13, KLF2, KLF3, LAMTOR4, LCP1, LFNG, LILRA1, LILRA2, LILRA5, LILRB1, LILRB2, LILRB3, LIMD2, LMO2, LNPEP, LRRC25, LRRFIP1, LRRK2, LSM6, LST1, LTA4H, LTB, LY6E, LYL1, LYN, LYST, MAFB, MAN2A2, MAPKAPK3, MBD2, MDH2, MEFV, MPEG1, MPHOSPH8, MS4A7, MSN, MT-CO1, MT-CO2, MT-ND2, MT2A, MTMR11, MTPN, MTSS1, MYD88, MYO1F, MYO1G, NAAA, NACA, NADK, NAMPT, NAP1L1, NBEAL2, NBN, NBPF14, NBPF19, NCF2, NFKBIZ, NHERF1, NKTR, NOP53, NOTCH2, NRGN, NUDT16, OAS1, OAZ1, P2RX1, P2RY1, PABPC1, PAG1, PDPK1, PECAM1, PFDN5, PFN1, PILRA, PITPNM1, PKN1, POU2F2, PPM1F, PPM1N, PRAM1, PRELID1, PRKCB, PSAP, PSMB9, PTP4A2, PTP4A3, PTPN6, PTPRC, RAB10, RABGAP1L, RAC2, RALB, RAP1B, RARA, RASGRP2, RASSF2, RBP7, RCSD1, REPS1, RGS18, RGS19, RHOA, RHOB, RHOC, RHOG, RILPL2, RIPOR2, RNF144B, RNF149, RNH1, RPL18A, RPL21, RPL6, RPL8, RPS19, RPS9, RRAS, RXRA, S100A4, S100A6, S100Z, S1PR4, SAMSN1, SAT1, SCIMP, SCLT1, SECTM1, SELPLG, SEPTIN9, SERP1, SERPINA1, SH3BGRL3, SH3BP2, SIDT2, SIGLEC10, SIGLEC14, SIRPB1, SLC11A1, SLC24A4, SLC25A6, SLC2A6, SLC31A2, SLC44A2, SLC7A7, SLCO3A1, SLFN5, SMAP2, SMCHD1, SNX18, SP110, SPATA6, SPI1, SPN, SRSF5, SSH2, STAT6, STK10, STK17B, STK38, STX11, STXBP2, SULF2, SVIL, SYTL1, TAF10, TAGLN, TAOK3, TBC1D10C, TBC1D8, TCF7L2, TCIRG1, TES, TESC, TIMP1, TKT, TLE4, TLN1, TMC6, TMEM154, TMPO, TNFAIP2, TNFRSF1B, TNFSF10, TPM3, TPPP3, TRAF3IP3, TRIR, TSC22D3, TSPAN14, TSPAN32, TUBA4A, TUT7, UBE2J1, UBXN11, UNC119, UQCRB, UTRN, VAMP5, VASP, VCL, VMP1, VNN1, VPS53, VSIR, WAC, WARS1, WAS, WASF2, WDR11, WSB1, YBX1, YPEL2, YWHAZ, ZBTB16, ZEB2, ZFAND5, ZNF703, ZNF706
Column: jci-133-169653-s102.xlsx-Table_S6-Unnamed_2
Caption: Supplemental tables 1-8

Genes (218): ADAM28, AKAP13, ALOX5AP, AMD1, ANKRD36B, ARHGAP18, ARL4A, ATF3, B3GNT5, BAG3, BCAS2, BCL2, BCL2A1, BHLHE41, BRD2, BTG1, BTG2, C12orf57, C1orf162, C3, CCL3, CCL3L1, CCL4, CCL4L2, CCNL1, CD37, CD69, CD83, CD9, CDKN1A, CEBPD, CHMP1B, CHORDC1, CITED2, CKLF, CLDN1, CLEC10A, CLEC2B, CLEC5A, COMMD6, CPVL, CREM, CX3CR1, CXCL8, CXCR4, CYCS, CYTIP, DAGLB, DDIT3, DDX24, DDX5, DNAJA1, DNAJA4, DNAJB1, DNAJB4, DUSP1, DUSP2, EEF1B2, EGR1, EGR2, EIF1, EIF4A2, EIF4E, EIF5, ETS2, FAM133B, FCGR2A, FCGR2B, FILIP1L, FOS, FOSB, GADD45B, GAPT, GPR183, GPR84, HBEGF, HCAR2, HERPUD1, HLA-DMA, HLA-DOA, HLA-DPA1, HLA-DPB1, HLA-DQA1, HLA-DQA2, HLA-DQB1, HLA-DQB2, HLA-DRA, HLA-DRB1, HLA-DRB5, HNRNPU, HPGDS, HSP90AA1, HSP90AB1, HSPA1A, HSPA1B, HSPA8, HSPD1, HSPH1, HTRA1, ID2, ID3, IER2, IER3, IER5, IER5L, IFRD1, IL13RA1, IL18, IL1A, IL1B, INTS6, ITM2B, JUN, JUNB, JUND, KDM6B, KLF2, KLF4, KLF6, LAT2, LPAR6, LTC4S, LY86, MAP1LC3B, MEF2A, MEF2C, MID1IP1, MNDA, MPC2, MS4A7, MYADM, NDRG2, NFKBIA, NFKBIZ, NLRP1, NR4A1, NR4A2, NUCLEOLIN, NUFIP2, OGFRL1, OLFML3, OLR1, OSM, OTUD1, P2RY13, PARVG, PDGFB, PELI1, PHACTR1, PILRA, PLAAT3, PLAU, PLD4, PLK2, PMAIP1, PNRC1, PPP1R10, PPP1R15A, PTGER4, RASSF4, RBM39, REL, RGS1, RGS10, RGS2, RHOB, RHOH, RNASET2, RPL30, RPS10, RPS21, RPS23, RPS26, RPS27, RUNX1, SAP30, SEC14L1, SERTAD1, SGK1, SH3KBP1, SKIL, SLC39A10, SRGAP1, SRGN, SRSF3, SRSF7, STK17A, SVBP, SYAP1, TAGAP, TAMALIN, TAOK3, TCHH, TCOF1, TMEM107, TMEM14C, TNF, TNFAIP3, TPT1, TRA2B, TREM1, TRIB1, TRPM4, TSC22D2, TSC22D3, TXNIP, UBB, UBC, UBL3, USP53, WDR74, YME1L1, YWHAH, ZBTB10, ZFAND2A, ZFAND5, ZFP36, ZFP36L2
Column: jci-133-169653-s102.xlsx-Table_S6-Unnamed_4
Caption: Supplemental tables 1-8

Genes (318): A2M, AAK1, ADAM28, ADAP2, ADORA3, AIDA, AIF1, AKAP9, AKR1B1, ALOX5, ALOX5AP, AMD1, ANKRD22, ANKRD36B, ANKRD44, AP1B1, APBB1IP, APOE, ARGLU1, ARHGAP15, ARHGAP18, ARHGAP22, ARHGAP24, ARRB2, ATM, ATP8B4, BAZ2B, BCL2, BEX4, BHLHE41, BIN1, BLNK, BOD1L1, BROX, BTG2, C1QA, C1QB, C1QC, C3, C3AR1, CCL3, CCL4, CD302, CD37, CD74, CD81, CD84, CD9, CEBPA, CEBPD, CELF2, CH25H, CHD9, CHKA, CHPT1, CIRBP, CITED2, CKLF, CLDN1, CLEC7A, CLEC9A, CLU, CNPY3, CNTRL, CPEB4, CPED1, CPM, CSF1R, CSF2RA, CSKMT, CTNND1, CTTNBP2, CTTNBP2NL, CWF19L2, CX3CR1, CXCL16, CXCR4, DAAM1, DAB2, DAGLB, DCK, DDX5, DHRS7, DOCK4, DRAM2, DSC2, DST, EIF4A2, ELMO1, EPB41L2, EPS8, ETV5, EVL, F13A1, FCGBP, FCGR2A, FCGR3A, FCHO2, FEZ2, FGD2, FKBP5, FMNL3, FOLR2, FOXN3, FRMD4A, FRMD4B, FXYD5, FYB1, GAA, GADD45G, GAPT, GAS6, GATAD1, GCC2, GIMAP1, GIMAP4, GOLGB1, GPR155, GPR34, HCLS1, HERPUD1, HLA-DMA, HLA-DMB, HLA-DOA, HLA-DPA1, HLA-DPB1, HLA-DQA2, HPGDS, HSPA1A, HSPA1B, HSPB1, HTRA1, ID2, IER2, IER5, IER5L, IFI16, IFNGR1, IFRD1, IGSF21, IGSF6, IL13RA1, IL18, IL6ST, INPP5D, INTS10, ITM2B, ITPR2, ITPRIPL2, JAZF1, JUN, KANSL1, KCNMA1, KCNMB1, KCTD12, KLF2, KLF7, KLHL5, LPAR6, LPCAT2, LPIN2, LRMDA, LTC4S, LUC7L3, LUZP1, LY86, MAF, MAFB, MAN2A1, MARCKS, MEF2A, MEF2C, MGAT4A, MIS18BP1, MNDA, MPC2, MPHOSPH8, MS4A6A, MS4A7, MSR1, MT-CO3, MT-CYB, MT-ND1, MT-ND3, MYC, MYLIP, N4BP2L2, NCK2, NKTR, NOP53, NPC2, NUDT16, NUDT3, OGFRL1, OLFML3, OTUD1, OTULINL, P2RY13, PALD1, PAPOLG, PCNX2, PDGFB, PDGFC, PDK4, PIK3IP1, PIK3R1, PLAAT3, PLD4, PLK2, PLXDC2, PNISR, PPP1R10, PREX1, PRKAG2, PRMT2, PRPF38B, PSME4, PTGS1, PTPN18, PURA, RAC1, RASSF4, RB1, RCSD1, RESF1, RGS1, RGS10, RHBDF2, RHOB, RNASE6, RNASET2, RNPC3, ROCK1, RPL13A, RPL26, RPL31, RPL34, RPS21, RPS6, RSRP1, RUNX1, SAP30, SCAMP2, SDCCAG8, SEC14L1, SESN1, SESN3, SF1, SFMBT2, SGK1, SH3KBP1, SHTN1, SIGLEC10, SIPA1, SLA, SLC12A5, SLC1A3, SLC38A2, SLC40A1, SLC4A7, SLC8A1, SLCO2B1, SMAP2, SNX29, SOCS6, SON, SORL1, SP100, SRGAP1, SRGAP2, SRGAP2B, SRGAP2C, SRSF7, SSH2, ST3GAL6, ST6GAL1, SVBP, SWAP70, TANC2, TBC1D15, TBXAS1, TCEAL3, TCEAL4, TCHH, TG, TGFBR1, TGFBR2, THADA, TIAM1, TLE4, TLR5, TM6SF1, TMCC3, TMT1A, TNF, TNPO1, TPD52, TPT1, TRA2B, TREM2, TSC22D3, TSPAN15, TUT4, TXNIP, USP53, VPS13C, VSIG4, VSIR, WASF2, WDR74, WLS, YME1L1, YPEL3, ZBTB16, ZFHX3, ZFP36L2, ZNF106, ZNF618
Column: jci-133-169653-s102.xlsx-Table_S6-Unnamed_6
Caption: Supplemental tables 1-8

Genes (230): ADAM28, AIDA, AKR1B1, ALCAM, ALDH2, ALOX5, ALOX5AP, ANAPC16, ANKRD22, ANKRD36B, APEX1, ARHGAP15, ARHGAP18, ARHGDIB, ARL6IP5, ARPC3, AXL, BEX4, BHLHE41, BTF3, C1orf162, C3, CAMK1D, CCL17, CCR6, CD1D, CD37, CD74, CD9, CEBPD, CHPT1, CIITA, CKLF, CLDN1, CLEC10A, CLEC5A, CLIC1, CLNS1A, CNPY3, COMMD6, CORO1A, CPVL, CST3, CTNND1, CTSH, CX3CR1, CXCR4, CYRIB, DCK, DEGS1, DHRS7, EEF1A1, EEF1B2, EID1, EIF3E, EIF3F, EIF3G, ELMO1, FAU, FCER1A, FCGBP, FCGR2A, FCGR2B, FKBP5, FN1, GAPT, GLIPR1, GNAI2, GNAQ, GPR34, GPRIN3, GSN, HACD4, HCLS1, HERPUD1, HLA-DMA, HLA-DMB, HLA-DOA, HLA-DPA1, HLA-DPB1, HLA-DQA1, HLA-DQA2, HLA-DQB1, HLA-DRA, HLA-DRB1, HMGN1, HNRNPA1, HPGDS, HTRA1, ICAM3, IFNGR1, IGSF6, IL13RA1, IL18, ITM2B, JAML, JAZF1, JDP2, LAT2, LPAR6, LPCAT2, LPGAT1, LSP1, LST1, LTC4S, LUZP1, LY86, MEF2A, MEF2C, MNDA, MPC2, MS4A6A, MTDH, NACA, NDRG2, NIBAN1, NOL7, NT5C, NUDT3, OGFRL1, OLFML3, OTULINL, P2RY13, PAK1, PALD1, PIK3R1, PKIB, PLAAT3, PLBD1, PLD4, PLEK2, PLP2, PLXDC2, PPT1, PRMT2, PSTPIP2, RAB31, RAC1, RACK1, RGS10, RGS18, RGS19, RNASE6, RNASET2, RPL10, RPL10A, RPL11, RPL14, RPL15, RPL18, RPL19, RPL23A, RPL24, RPL26, RPL29, RPL3, RPL30, RPL32, RPL34, RPL35A, RPL37, RPL5, RPL7A, RPL9, RPLP0, RPLP1, RPS10, RPS14, RPS15A, RPS18, RPS2, RPS21, RPS23, RPS24, RPS25, RPS27, RPS27A, RPS29, RPS3, RPS3A, RPS4X, RPS5, RPS6, RPS7, RPSA, RTN1, RUNX1, RWDD1, S100A4, SAP30, SARAF, SDCCAG8, SEC11A, SEMA4D, SEPTIN7, SESN1, SGK1, SH3BGRL, SH3KBP1, SLA, SMDT1, SORL1, SP100, SPINT2, SRGAP1, ST3GAL6, STK17A, SUMO2, SVBP, SYPL1, TBXAS1, TCEA1, TM6SF1, TMEM109, TMEM14C, TMEM9B, TOMM7, TPT1, TRPM4, TSPAN15, TSPO, TXNIP, UBL3, USP53, WNT5A, YWHAB, YWHAH, ZFP36L2, ZNF791, ZSWIM7
Column: jci-133-169653-s102.xlsx-Table_S6-Unnamed_8
Caption: Supplemental tables 1-8

Genes (430): A2M, ABCA1, ABCC5, ABCG1, ABHD12, ACE, ACP2, ACP5, ADA2, ADAM9, ADAMDEC1, ADAP2, ADM, ADORA3, AIF1, AKR1A1, AKR1B1, ALDH1A1, ALDH9A1, AMDHD2, ANKH, AOAH, AP1B1, AP2A2, APH1B, APLP2, APMAP, APOC1, APOE, ARL4C, ARL6IP1, ARRDC2, ASAH1, ASPH, ATF5, ATF6, ATOX1, ATP6AP1, ATP6AP2, ATP6V0B, ATP6V0E1, ATP6V1F, B2M, BCAP31, BCAT1, BLVRA, BLVRB, BMP2K, BNIP3L, BRI3, BSG, BST2, C1QA, C1QB, C1QC, C1orf54, C2, C3AR1, C5AR1, CALHM6, CALM2, CALM3, CALR, CALU, CANX, CAPZB, CBR1, CCL13, CCL18, CCL5, CCND1, CCR1, CD14, CD163, CD163L1, CD209, CD302, CD38, CD4, CD47, CD53, CD59, CD63, CD68, CD72, CD74, CD81, CD84, CD93, CD99, CEMIP2, CFD, CHID1, CISD2, CLTA, CLTC, CLU, CMKLR1, CNIH4, COL1A1, COLEC12, COLGALT1, COMT, CPM, CR1, CREBL2, CREG1, CRYL1, CSF1R, CST3, CTSA, CTSB, CTSC, CTSD, CTSL, CTSS, CTSZ, CXCL9, CYB5R1, CYBA, CYBB, CYFIP1, CYTH4, DAB2, DHRS3, DMXL2, DNASE2, DNPH1, DPP7, DRAM1, DRAM2, EMB, ENG, ENPP2, EPHX1, EPS15, EVA1B, F13A1, FAM20A, FARP1, FCER1G, FCGR1A, FCGR2A, FCGR3A, FCGRT, FCHO2, FEZ2, FGL2, FKBP2, FMNL2, FOLR2, FPR3, FRMD4A, FRMD4B, FTL, FUCA1, GAA, GAL3ST4, GAS6, GASK1B, GATM, GBA1, GBP1, GBP5, GIMAP1, GIMAP4, GIMAP7, GLMP, GLUL, GM2A, GNPDA1, GNPTAB, GNS, GOLGA4, GOLIM4, GPNMB, GPR137B, GPR155, GPR34, GPX3, GRINA, GRN, GYPC, HEXA, HEXB, HLA-A, HLA-B, HLA-C, HLA-DMB, HLA-DRB5, HLA-E, HMOX1, HNMT, HOMER3, HPSE, HSBP1L1, HSP90B1, HSPB1, ICAM1, IDH1, IFI27, IFITM3, IGF1, IGFBP4, IGSF21, IL2RA, IL32, IL4I1, IL6ST, IQGAP2, ISCU, ITGAV, ITGB2, ITGB5, ITM2B, ITPR2, ITSN1, KCNMA1, KCTD12, LAIR1, LAMP1, LAMP2, LAP3, LAPTM4A, LAPTM5, LGALS3, LGALS3BP, LGMN, LHFPL2, LILRB4, LILRB5, LIPA, LRP1, LRPAP1, LRRC25, LY96, MAF, MAFB, MAN1A1, MARCKS, MCOLN1, ME1, MERTK, MESD, MFSD1, MGST2, MKNK1, MLEC, MMP12, MMP14, MPEG1, MPP1, MRC1, MS4A4A, MS4A6A, MS4A7, MSR1, MSRB2, MT-ND2, MTSS1, MYDGF, MYO5A, NAGA, NAGK, NAIP, NCF4, NCKAP1L, NCOA4, NDFIP1, NDUFA13, NDUFC2, NECAP2, NENF, NICOL1, NINJ1, NISCH, NMRK1, NOP10, NPC2, NPL, NR1H3, NRP1, NRP2, NUCB1, NUCB2, NUPR1, OAZ2, OLFML2B, OS9, OSTF1, P4HA1, P4HB, PCBD1, PDGFC, PDIA4, PDIA6, PDK4, PEPD, PIK3IP1, PLA2G15, PLA2G7, PLAAT4, PLD3, PLEKHO2, PLOD1, PLTP, PLXND1, PMP22, POLR2L, PRDX1, PRDX4, PRNP, PRXL2A, PSAP, PSMB10, PSME2, PTPRJ, PTTG1IP, RAB20, RAB5C, RAP2B, RB1, RBMS1, RBPJ, RCAN1, RENBP, RGL1, RHOBTB3, RIN2, RNASE1, RNASE6, RNASET2, RND3, RNF114, RNF13, RNF130, RPN2, RPS17, RTN3, SASH1, SCAMP2, SCARB1, SCARB2, SCD, SCPEP1, SDC3, SEC62, SECTM1, SELENOP, SELENOS, SELENOT, SERINC1, SERPINB6, SERPING1, SGPL1, SIAH2, SIGLEC1, SIGLEC10, SLAMF8, SLC1A3, SLC35F6, SLC38A6, SLC40A1, SLC67A1, SLC7A7, SLC7A8, SLC9A9, SLCO2B1, SMIM30, SMPDL3A, SNX2, SNX5, SNX6, SNX9, SPARC, SPATS2L, SPP1, SPPL2A, SPRED1, ST8SIA4, STAB1, STAT1, STING1, STOM, SYNGR2, TAPBP, TCN2, TECR, TFRC, TGFBI, TGFBR2, TIMP2, TLR4, TM2D2, TMBIM4, TMBIM6, TMED9, TMEM147, TMEM176A, TMEM176B, TMEM37, TMEM50A, TMEM59, TMSB4X, TNFAIP2, TNFRSF1A, TNFRSF21, TNFSF13B, TNS3, TPP1, TRAM1, TSC22D1, TSPAN4, TTYH3, TYROBP, UBB, UBE2L6, UCP2, UNC93B1, UQCR11, UQCRQ, VAMP5, VAMP8, VAT1, VKORC1, VMO1, VOPP1, VSIG4, WASHC4, WWP1
Column: jci-133-169653-s102.xlsx-Table_S6-Unnamed_10
Caption: Supplemental tables 1-8

Genes (420): ABCA1, ABHD5, ACE, ACOT13, ACP2, ACP5, ACTN1, ADA2, ADAM9, ADM, AGTRAP, AKR1A1, ALDH1A1, ALDOA, ANPEP, ANXA1, ANXA11, ANXA2, ANXA4, ANXA5, AP2S1, AP3S1, APLP2, APOC1, APOE, AQP9, ARF1, ARID5B, ARLN, ARPC5, ARRDC4, ASAH1, ASPH, ATF5, ATOX1, ATP5F1B, ATP5MC3, ATP5ME, ATP5MF, ATP5MJ, ATP5MK, ATP6AP1, ATP6V0B, ATP6V0D1, ATP6V0E1, ATP6V1A, ATP6V1B2, ATP6V1D, ATP6V1E1, ATP6V1F, ATP6V1G1, AVPI1, B2M, BCAP31, BCAT1, BEX3, BLOC1S2, BLVRB, BNIP3, BRI3, BSG, C1QB, C1orf122, CA2, CALM3, CALR, CALU, CAPG, CCL18, CCL2, CCR1, CD151, CD163, CD36, CD44, CD52, CD59, CD63, CD68, CD81, CD82, CD99, CERT1, CFD, CHCHD10, CLIP4, CNBP, CNIH4, COLEC12, COPRS, CORO1C, COX5A, COX5B, COX6A1, COX6B1, COX6C, COX7A2, COX7B, COX8A, COXFA4L3, CREG1, CSTB, CTSA, CTSB, CTSD, CTSL, CTSS, CTSZ, CXCL3, CXXC5, CYB5A, CYFIP1, CYP27A1, CYSTM1, DAB2, DAD1, DBI, DCXR, DMXL2, DNASE2, DNPH1, DPH3, DRAM1, DSTN, DYNLL1, DYNLT1, EIF4EBP1, ELOB, ELOC, EMC3, EMP1, EMP3, ENO1, EPAS1, EPHX1, ERO1A, FABP5, FAH, FAM162A, FAM20C, FBP1, FCER1G, FDX1, FKBP15, FKBP2, FLNA, FN1, FNDC3B, FNIP2, FPR3, FTH1, FTL, FUCA1, GAPDH, GCHFR, GHITM, GLIPR2, GLMP, GLRX, GLUL, GM2A, GNPDA1, GNS, GPI, GPNMB, GPX4, GRINA, GRN, GSDME, GSTO1, GSTP1, GTF3C6, GUK1, GUSB, H2AJ, HCFC1R1, HEBP1, HEXB, HK2, HLA-A, HLA-B, HM13, HMOX1, HNMT, HPCAL1, HSBP1, HSD17B4, HSD3B7, HSP90B1, HTATIP2, IDH1, IFI27, IFI27L2, IFI6, IGF2R, IL18BP, IL1RN, IL3RA, IL4I1, ISG15, ITGAX, IVNS1ABP, LACTB, LAMP1, LAMP2, LAMTOR5, LAP3, LDHA, LGALS1, LGALS3, LGALS9, LGMN, LHFPL2, LILRB4, LIPA, LMAN2, LPL, LRPAP1, LTA4H, LY6E, LY96, LYSET, LYZ, MACROH2A1, MARCO, MCFD2, MCRIP2, MDH1, MFSD12, MGAT1, MGLL, MGST1, MGST3, MIF, MITF, MMP14, MMP19, MMP2, MMP9, MPP1, MRC1, MS4A4A, MT-CO1, MT-CO2, MT-ND4, MT1E, MT1F, MT1X, MT2A, MYDGF, MYL6, NAA20, NCEH1, NCF2, NDRG1, NDUFA1, NDUFA13, NDUFB2, NDUFB4, NDUFB7, NDUFB8, NDUFB9, NDUFC2, NDUFS5, NDUFV2, NINJ1, NME1, NOP10, NPC1, NPC2, NPL, NR1H3, NRP1, NRP2, NTAN1, NUCB1, NUPR1, OAZ1, OTOA, P4HA1, P4HB, PAPSS2, PBDC1, PCBD1, PDE4DIP, PDIA4, PDIA6, PDXK, PFDN5, PGAM1, PGD, PGK1, PHPT1, PIK3AP1, PIM1, PKM, PLA2G15, PLA2G7, PLD3, PLEKHB2, PLIN2, PLPP3, PMP22, POLR2L, POMP, POR, PPARG, PPDPF, PPP1R14B, PRDX1, PRDX3, PRDX4, PSAP, PSMA7, PSMB5, PTPMT1, RAB10, RAB13, RAB1A, RAB20, RAB5IF, RAB7A, RALA, RAP2B, RMDN3, RNASE1, RNF13, RNF181, RNH1, RPS17, RPS27L, RRAGD, S100A10, S100A11, S100A6, SCARB2, SCD, SCPEP1, SDC2, SDC4, SDCBP, SDF2L1, SDHB, SEC61G, SEMA3C, SEPHS2, SERF2, SERPING1, SH3BGRL3, SH3GLB1, SLAMF8, SLC11A1, SLC15A3, SLC29A3, SLC31A1, SLC38A6, SLC43A3, SLIRP, SMIM3, SMS, SNTB1, SNX10, SNX2, SOAT1, SOD1, SPARC, SPP1, SQOR, SQSTM1, SSR4, STAT1, TAGLN2, TALDO1, TBC1D2, TBCA, TCEAL9, TCIRG1, TCN2, TDP2, TFRC, TGM2, TIMM8B, TIMP1, TIMP2, TMBIM1, TMBIM6, TMED10, TMEM147, TMEM208, TMEM38B, TNS3, TOMM40, TPI1, TPM4, TRAPPC2L, TREM2, TSC22D1, TSPAN4, TUBA1C, TXN, TXNDC17, TXNRD1, TYROBP, UBE2L6, UBL5, UGP2, UQCR10, UQCR11, UQCRC1, UQCRQ, VAMP5, VAT1, VCAN, VDAC1, VIM, VKORC1, VSIG4, WBP2, YBX1, ZFYVE16
Column: jci-133-169653-s102.xlsx-Table_S6-Unnamed_12
Caption: Supplemental tables 1-8

Genes (497): A2M, ABCA1, ABCC3, ABHD12, ABHD2, ABL2, ABR, ACADVL, ACE, ACP2, ACP5, ACSL3, ACTN1, ADA2, ADAM10, ADAM8, ADAM9, ADAR, ADGRE2, ADM, AGAP3, ANKH, ANPEP, ANXA2, ANXA5, AP1B1, AP2A2, AP2S1, APLP2, APOC1, APOE, APOL6, APP, AQP9, ARAP1, ARHGDIA, ARHGEF10L, ARL4C, ARL8A, ARRDC3, ASAH1, ASPH, ATF5, ATOX1, ATP13A3, ATP1B3, ATP2A2, ATP6AP1, ATP6V0A1, ATP6V0B, ATP6V1A, ATP6V1B2, ATP6V1F, ATP6V1G1, ATP6V1H, AVPI1, B2M, BAG3, BCAP31, BCAT1, BLVRB, BMP2K, BNIP3, BRI3, BSG, BST2, C1QA, C1QB, C1QC, C2, C5AR1, C6orf62, CALM3, CALR, CANX, CAPG, CCDC107, CCL18, CCL2, CCL4L2, CCL5, CCR1, CD14, CD163, CD276, CD4, CD44, CD63, CD68, CD72, CD81, CD82, CEBPB, CEP170, CFD, CHMP1B, CLCN7, CLK1, CLTC, CMKLR1, COLGALT1, COPA, CORO1C, COXFA4L3, CREG1, CREM, CRIP1, CSF1R, CTNNB1, CTSA, CTSB, CTSC, CTSD, CTSL, CTSZ, CXCL2, CXCL3, CYBB, CYFIP1, CYSTM1, CYTH4, DAB2, DDX3Y, DDX60L, DMXL2, DNAJA4, DNAJB6, DNASE2, DNM2, DPP7, DRAM1, DYNC1H1, EHBP1L1, EIF2AK2, EIF4G2, ELL2, EMILIN2, EMP3, ENG, EPB41L3, EPSTI1, ERAP2, EREG, ERO1A, ERRFI1, FABP5, FAM20A, FAM20C, FCER1G, FCHO2, FERMT3, FKBP15, FKBP2, FKBP4, FLNA, FMNL2, FN1, FNDC3B, FNIP2, FOSL2, FPR3, FTH1, FTL, FURIN, G0S2, G3BP1, GAA, GAL3ST4, GALM, GASK1B, GBA1, GBP1, GBP5, GCHFR, GGA1, GLA, GLMP, GLUL, GM2A, GNA12, GNA13, GNB4, GNPDA1, GNS, GOLGA4, GPNMB, GPR137B, GPX3, GRB2, GRINA, GRN, GSTO1, GYPC, H2AJ, HCFC1R1, HDLBP, HELZ, HERC5, HES1, HEXA, HEXB, HIF1A, HK1, HLA-A, HLA-E, HM13, HMOX1, HNMT, HOMER3, HS3ST1, HSP90B1, HSPA5, HSPB1, HSPD1, HSPH1, ICAM1, ID3, IDH1, IER3, IFI27, IFI35, IFI44, IFI44L, IFI6, IFIH1, IFIT1, IFIT2, IFIT3, IFITM3, IGF2R, IL10, IL1RN, IL4I1, IL7R, IQGAP2, IRAK1, ISG15, ITGAV, ITGAX, ITGB2, ITGB5, IVNS1ABP, JPT1, KCNMA1, KCNN4, KIF1B, KIFC3, LACC1, LAIR1, LAMP1, LAMP2, LAPTM5, LASP1, LGALS1, LGALS3, LGALS3BP, LGALS9, LGMN, LHFPL2, LILRB2, LILRB3, LILRB4, LIMS1, LIPA, LMNA, LPCAT1, LRP1, LY6E, MACF1, MAF, MAFB, MANBA, MAP3K2, MAPK13, MARCKS, MDM2, ME2, MERTK, MFSD1, MFSD12, MGAT1, MIF, MITF, MMP14, MMP19, MMP9, MPP1, MS4A4A, MSR1, MT-ATP6, MT-CO1, MT-CO2, MT-CO3, MT-ND2, MT-ND4, MT-ND4L, MT-ND5, MT-ND6, MT1E, MT1F, MT1X, MT2A, MVP, MX1, MX2, MXD1, MYO5A, MYO9B, NAIP, NAMPT, NAPA, NCEH1, NECTIN2, NFE2L1, NFKBIE, NIBAN2, NICOL1, NINJ1, NPC1, NPL, NR1H3, NR4A2, NRP1, NRP2, NUCB1, NUP62, NUPR1, OAS1, OAS2, OAS3, OAZ2, OLFML2B, P4HB, PARP12, PARP14, PARP9, PCBP1, PCNX1, PDE4DIP, PDIA3, PDIA4, PDXK, PECAM1, PFKFB3, PHLDA1, PIK3AP1, PKM, PLA2G15, PLA2G7, PLAU, PLAUR, PLD3, PLEC, PLEKHM2, PLEKHO2, PLOD1, PLTP, PLXNB2, PLXNC1, PLXND1, PMP22, PNKD, PPP1R15B, PRDM1, PRDX1, PRNP, PSAP, PTPN6, QKI, RAB13, RAB20, RALA, RALGDS, RANBP2, RAP2B, RASGEF1B, RBMS1, RGL1, RHOQ, RIN2, RNASE1, RNF213, RPN1, RPS27L, SAMD9L, SAMSN1, SATB1, SCARB2, SCD, SDC2, SDC3, SDCBP, SDF2L1, SDS, SDSL, SEC61A1, SECTM1, SEMA4A, SERPING1, SERPINH1, SESN2, SGPL1, SHISA5, SIGLEC1, SIRPA, SLAMF8, SLC11A1, SLC11A2, SLC15A3, SLC16A10, SLC16A3, SLC2A3, SLC31A1, SLC36A1, SLC39A8, SLC43A3, SLC5A3, SLC7A7, SLC7A8, SLCO2B1, SMPDL3A, SNAI1, SNX6, SOAT1, SOCS3, SOD2, SPHK1, SPP1, SPRED1, SQOR, SQSTM1, SRGN, ST14, ST8SIA4, STAB1, STAT1, STAT2, STX4, SURF4, SYNGR2, TAP1, TAPBP, TCEAL9, TCIRG1, TCN2, TENT5A, TESK1, TFEC, TFRC, TGFBI, TGM2, THBD, THBS1, TIMP2, TLNRD1, TMBIM6, TMC6, TMEM176A, TMEM176B, TMEM51, TMEM87B, TNFAIP3, TNFRSF14, TNFRSF1A, TNFSF13B, TNS3, TOM1, TPD52L2, TPM4, TPP1, TREM2, TSC22D1, TSPAN4, TTYH3, TUBA1C, TUBB, TUBGCP2, TYMP, UNC93B1, VAMP5, VAT1, VCP, VMO1, VMP1, WDR26, WIPF1, WIPI1, XAF1, ZEB2, ZFAND2A, ZFAND5, ZFP36L1, ZMIZ1, ZMYM2, ZNF281, ZNF331, ZSWIM6
Column: jci-133-169653-s102.xlsx-Table_S6-Unnamed_14
Caption: Supplemental tables 1-8

Genes (340): ACAP1, ACY3, AFDN, AFF3, AHR, AKAP13, AKR1C3, ALCAM, ALDH2, ALOX5AP, ANKRD28, AP1S2, APEX1, AREG, ARF6, ARHGDIB, ARL14EP, ARL4C, ARL6IP5, ARPC3, ATF3, AXL, B3GNT5, B4GALT4, BASP1, BCAS2, BCL2, BHLHE40, BHLHE41, BLOC1S6, BRK1, BTF3, C12orf75, C1orf162, CACNA2D3, CALM1, CAMK1D, CCL17, CCNH, CCNI, CCR6, CD1C, CD1E, CD37, CD48, CD55, CD58, CD69, CD74, CD80, CD83, CD86, CDC42, CDKN1A, CEBPD, CELF2, CFLAR, CHKA, CHPT1, CIB1, CIITA, CKB, CKLF, CLDN1, CLEC10A, CLEC4A, CLEC5A, CLIC1, CLNS1A, CMTM6, COMMD6, COTL1, CREM, CRYBG1, CSF2RA, CST3, CST7, CTSH, CXCR4, CYRIB, CYTIP, DBI, DCK, DDX24, DDX5, DEPTOR, DPYSL2, DUSP2, DUSP5, EEF1A1, EEF1B2, EIF1, EIF4E, ELMO1, ETS2, ETV3, EZR, FAU, FCER1A, FCGR2B, FILIP1L, FKBP5, FOS, FOXN2, GABARAPL2, GAPT, GDI2, GLIPR1, GLS, GNAQ, GNAS, GPAT3, GPR183, GSN, GTF2B, HCAR2, HERPUD1, HGSNAT, HINT1, HLA-DMA, HLA-DMB, HLA-DOB, HLA-DPA1, HLA-DPB1, HLA-DQA1, HLA-DQA2, HLA-DQB1, HLA-DQB2, HLA-DRA, HLA-DRB1, HMGN1, HNRNPA1, HPGDS, ICAM3, IDS, IFITM2, IGSF6, IL13RA1, IL18, IL18R1, IL1R1, IL1R2, INSIG1, IRF4, ITGA4, JAML, JMJD1C, JOSD1, JUNB, JUND, KDM6B, LDLRAD4, LIMD2, LITAF, LPGAT1, LRRFIP1, LSP1, LST1, LTB, LTC4S, MAFF, MAP2K1, MAP3K13, MAP3K8, MEF2C, METRNL, MNDA, MOB3B, MPC2, MSN, MTDH, MYADM, MYL12A, MYL12B, MZT2A, NAAA, NACA, NBDY, NDRG2, NEDD9, NFE2L2, NFKB1, NIBAN1, NOPCHAP1, NPM1, NR4A1, NR4A2, NR4A3, NSA2, NUCLEOLIN, OGFRL1, OSBPL8, P2RY13, P2RY14, PADI2, PAK1, PDCL3, PEA15, PHACTR1, PHF20, PKIB, PLA1A, PLAC8, PLD4, PLEK, PLEK2, PMAIP1, PON2, PPA1, PRCP, PRMT9, PSTPIP2, PTGER4, PTPN1, PTRHD1, RAB11FIP1, RAB32, RALA, RASSF5, RBM39, REL, RGCC, RGS1, RGS18, RHEB, RHOH, RILPL2, RIPK2, RPL10, RPL10A, RPL11, RPL14, RPL18, RPL19, RPL22, RPL23A, RPL24, RPL26, RPL27, RPL28, RPL29, RPL3, RPL30, RPL32, RPL34, RPL35A, RPL37, RPL41, RPL5, RPL6, RPL7A, RPL8, RPL9, RPS10, RPS11, RPS12, RPS13, RPS14, RPS15, RPS15A, RPS18, RPS2, RPS21, RPS23, RPS24, RPS25, RPS26, RPS27, RPS27A, RPS29, RPS3, RPS3A, RPS4X, RPS5, RPS6KA3, RPS7, RPS8, RPSA, RSL24D1, RTRAF, RUNX1, S100A4, S100B, SAP30, SARAF, SEC11A, SEC14L1, SELENOK, SEPTIN6, SEPTIN7, SERPINF1, SGK1, SH3BP4, SH3KBP1, SIPA1L1, SIRAL2, SKIL, SLC1A5, SLC38A1, SLC39A10, SMAP2, SMDT1, SPINT2, SRGAP1, SRRM1, SRSF3, SRSF7, STK17A, STK17B, STK38L, STK4, SVBP, SYAP1, TAMALIN, TASL, TCOF1, TES, TIPARP, TM6SF1, TMA7, TMEM109, TMEM14C, TMEM156, TMEM273, TMSB10, TNFAIP8, TOB1, TPT1, TRPM4, TUBA1A, UBA52, UBL3, UTF1, VASP, VIM, WNT5A, YPEL5, YWHAB, YWHAH, ZNF791
Column: jci-133-169653-s102.xlsx-Table_S6-Unnamed_16
Caption: Supplemental tables 1-8

Genes (302): ACAP1, ACOT7, ACOX1, ACTB, ACTG1, ACTR3, ADAM19, AFDN, AFF3, APOBR, ARF6, ARHGEF35, ARPC2, ARPC3, ARPC5, ATP5F1E, ATP5MG, ATP5PF, BAIAP2, BANK1, BASP1, BCO2, BTF3, C12orf75, CA2, CARD9, CBR3, CCND3, CCNG2, CCR6, CD1A, CD1B, CD1C, CD1E, CD2, CD207, CD48, CD52, CD74, CFAP36, CFL1, CIB1, CKLF, CLDND1, CLEC4A, CLIC1, CLNK, CLTB, CNN2, COMMD6, CORO1A, COTL1, COX7C, COXFA4L3, CRYBG1, CST3, CST7, CTNNBIP1, CTNND1, CTSW, CYSTM1, CYTH3, DAPP1, DBI, DCTPP1, DCXR, DENND1B, DSP, DUSP4, EEF1A1, EGR3, EIF6, ENTPD1, ERCC1, EXOC6, FAM89B, FAU, FCER1A, FCGBP, FKBP1A, FLT1, FUT8, G3BP2, GAB3, GAS2L3, GDI2, GLIPR2, GNA15, GNAI1, GNAO1, GNG2, GNGT2, GOLGA8B, GPAT3, GPR82, GSKIP, GSN, GTF2IRD1, H2AZ2, H3-3A, HCK, HINT1, HIP1, HLA-DOB, HLA-DPB1, HLA-DQA1, HLA-DQA2, HLA-DQB1, HLA-DQB2, HMGN1, HNRNPA1, HPGDS, HPS5, ICAM3, IL18, IL22RA2, IL2RG, IRF4, ITGB7, JAML, JPT1, KAT2B, KCNMB1, LAMTOR1, LCP1, LDHA, LMNA, LPAR3, LST1, LTB, MACC1, MACROH2A1, MAP2K1, MCOLN2, MOB3A, MSI2, MTMR12, MTR, MYL12A, MYL12B, MYO1D, NAALADL1, NACA, NBDY, NDRG2, NME4, NOTCH4, NPM1, NRARP, NRN1, OTULIN, P2RY14, PAK1, PARK7, PARM1, PBX2, PFDN5, PFN1, PHETA1, PHTF1, PIK3R6, PKIB, PLEK2, PLPP1, PPA1, PPM1N, PPP1R14A, PPP1R16A, PRELID1, PRKAR2B, PRKCB, PSIP1, PSMB8, PSMB9, PTMS, PTPN22, QPRT, RAB33A, RACK1, RALA, RAP1GDS1, RASGRP3, RASSF5, REPIN1, RGS12, RGS19, RHOC, RIPOR2, RNF5, RPL10, RPL10A, RPL11, RPL12, RPL14, RPL15, RPL18, RPL18A, RPL19, RPL21, RPL22, RPL23A, RPL24, RPL26, RPL27, RPL27A, RPL28, RPL3, RPL30, RPL32, RPL34, RPL35, RPL35A, RPL36, RPL36A, RPL36AL, RPL37, RPL37A, RPL38, RPL39, RPL4, RPL41, RPL5, RPL6, RPL7A, RPL8, RPL9, RPLP2, RPS10, RPS11, RPS12, RPS13, RPS14, RPS15, RPS15A, RPS18, RPS19, RPS2, RPS21, RPS23, RPS24, RPS25, RPS27, RPS27A, RPS29, RPS3, RPS3A, RPS4X, RPS5, RPS6, RPS7, RPS9, RPSA, RSBN1, RUNX3, S100A10, S100B, SCARF1, SCN9A, SELENOH, SEMA7A, SEPTIN6, SERPINF1, SERPINF2, SH3YL1, SLC18A2, SLC25A5, SLC2A1, SLC38A1, SMCO4, SNX3, SP140, SPI1, SPIB, SPN, STK17B, SUB1, SUSD3, SVIP, SYNGR2, TACSTD2, TAP1, TBCA, TCTN3, TIGAR, TLE5, TLR10, TMEM14B, TMEM14C, TMSB10, TMSB4X, TOMM7, TUBA1B, UBA52, UBE2E2, UBL5, UCHL3, UCP2, UQCRB, VASP, YPEL5, YWHAH, ZNF710
Column: jci-133-169653-s102.xlsx-Table_S6-Unnamed_18
Caption: Supplemental tables 1-8

Genes (632): ABRACL, ACAA1, ACAP1, ACSL5, ACTB, ACTG1, ACTN1, ACTR3, ADA2, ADAM19, ADD3, ADISSP, AGPAT1, AHNAK, AHR, AIM2, AIP, AKNA, AKR7A2, ANPEP, ANXA6, AP3D1, AP3M2, APOBR, APOL3, APRT, ARF5, ARF6, ARGLU1, ARHGAP5, ARL4C, ARPC1B, ARPC2, ARPC5L, ASAP1, ASB2, ATF7IP, ATG3, ATP1A1, ATP2B1, ATP5F1C, ATP5F1E, ATP5MC3, ATP5MF, ATP5MG, ATP5MJ, ATP5PB, ATP6V0A2, ATP6V1D, AUTS2, B2M, B4GALT4, BASP1, BATF3, BAZ1A, BCL11A, BCL2L11, BCL2L14, BCL6, BEND5, BID, BIN1, BIRC3, BLOC1S6, BOD1L1, BRD2, BRK1, BTF3, BTG2, BTLA, BUD23, BZW2, C19orf38, C1QBP, C1orf162, C1orf21, C1orf54, CACYBP, CADM1, CALCRL, CAMK2D, CAMK2G, CAND1, CAPN2, CAPNS1, CBFA2T3, CBL, CBX6, CCDC12, CCDC126, CCDC32, CCDC6, CCNB1IP1, CCND1, CCSER1, CCT2, CCT5, CCT8, CD226, CD38, CD48, CD52, CD59, CD74, CDC42SE2, CDK2AP2, CDKN2D, CDV3, CFL1, CHN2, CIITA, CKLF, CKS2, CLEC9A, CLIC2, CLNK, CNFN, CNN2, CORO1A, COTL1, COX17, COX4I1, COX5A, COX6A1, COX7C, CPNE3, CPVL, CRIP1, CRYBG1, CRYBG3, CSF2RA, CSK, CSKMT, CSRP1, CST3, CST7, CTNNBIP1, CTNNBL1, CXCR3, CYB5R3, CYFIP2, CYLD, CYP2S1, CYRIB, DAPP1, DBN1, DBNL, DCTPP1, DDT, DENND1B, DIPK2A, DLGAP4, DNAJB9, DNAJC15, DNAJC4, DNASE1L3, DPYSL2, DST, DSTN, DUSP4, DYNC1LI1, DYSF, ECE1, EDEM1, EEF1B2, EFHD2, EGLN3, EHBP1L1, EHD4, EIF3D, EIF3E, EIF3F, EIF3H, EIF3L, EIF3M, EIF5A, EIF5B, EIF6, ELOVL5, ENPP1, ENSA, ENY2, ERAP2, ETV6, EVI2B, EVL, EZH2, FAM89B, FAU, FBXO27, FCHO1, FGD2, FGL2, FKBP1B, FLNB, FLOT2, FLT3, FMNL1, FNBP1, FNIP2, FOXN2, FUCA1, FUT8, FYN, G3BP2, GABARAPL2, GCSAM, GDI2, GNA15, GNAO1, GNG5, GNL3, GPR157, GPR171, GRAMD2B, GSTK1, GSTP1, GTF3A, GYPC, H3-3A, HAVCR2, HCK, HDAC9, HIGD2A, HINT1, HLA-A, HLA-B, HLA-C, HLA-DOB, HLA-DPA1, HLA-DPB1, HLA-DQA1, HLA-DQA2, HLA-DQB1, HLA-DRA, HLA-DRB1, HLA-DRB5, HLA-F, HMGA1, HMGN1, HPS5, HSD17B10, HSDL2, HSH2D, HSPA8, ICAM3, ID2, IDH2, IDH3A, IDO1, IFT20, IFT25, IGFBP7, IL16, INPP5F, IQCE, IQSEC1, IRAK2, IRF8, ISG20, ITGAL, ITGB7, ITSN2, JPT1, KCNK6, KDM1B, KDM2A, KIF16B, KIF2A, LACC1, LCP1, LDHB, LDLRAD4, LGALS2, LIMA1, LIMD2, LMNA, LPP, LRBA, LRRCC1, LRRK2, LSM6, LSM7, LSP1, LTB, LYRM4, MACROH2A1, MAGEF1, MAP2K6, MAP3K13, MAP4K1, MARCHF1, MARCKSL1, MBD2, MBP, MCM5, MCOLN2, MCUR1, MIIP, MPEG1, MPG, MRPL18, MRPS6, MSL3, MTPN, MYADM, MYBL1, MYCL, MYD88, MYEF2, MYL12A, MYL6, MYO9A, MZT2A, MZT2B, NAAA, NAALADL1, NACA, NAP1L1, NAV1, NBEAL2, NCALD, NCOA7, NDEL1, NDUFC2, NDUFS4, NDUFV2, NET1, NFATC2, NLRC5, NME2, NME4, NMI, NOPCHAP1, NRARP, NSMCE1, NUBPL, NUP210, ODC1, OFD1, OSBPL9, OXSR1, P2RY10, P2RY14, P2RY6, PABPC1, PACSIN2, PAFAH1B3, PARM1, PARVG, PAWR, PDLIM1, PFDN2, PFN1, PGLS, PHB2, PHF6, PIK3CB, PIM2, PLCD1, PLEK, PLEKHA5, PLEKHM3, PLEKHO1, PLPP1, PMM1, PNMA1, PPA1, PPIB, PPM1J, PPM1M, PPP1R14A, PPP1R14B, PPP6R1, PPT1, PPY, PRDX2, PRKAR1A, PRKAR2B, PRMT1, PSMA3, PSMA5, PSMB4, PSMB8, PSMB9, PSMC6, PSME1, PSME2, PSTPIP1, PTGES2, PTK2, PTMA, PTMS, PTP4A2, PTPN2, PTPN22, PTPRE, PTRHD1, QPCT, R3HDM4, RAB11A, RAB11FIP1, RAB29, RAB30, RAB32, RAB33A, RAB5A, RAB7A, RAB7B, RAB8A, RAB8B, RACK1, RAMP1, RASSF2, RCN2, REPIN1, RGCC, RGS10, RGS18, RHOF, RIPOR2, RNH1, ROGDI, ROMO1, RPL10, RPL10A, RPL11, RPL12, RPL13, RPL13A, RPL14, RPL15, RPL17, RPL18, RPL18A, RPL19, RPL21, RPL22, RPL23, RPL23A, RPL24, RPL26, RPL27, RPL27A, RPL28, RPL29, RPL3, RPL30, RPL31, RPL32, RPL34, RPL35, RPL35A, RPL36, RPL37, RPL37A, RPL39, RPL4, RPL41, RPL5, RPL6, RPL7, RPL7A, RPL8, RPL9, RPLP0, RPLP1, RPLP2, RPS11, RPS12, RPS13, RPS14, RPS15, RPS15A, RPS16, RPS18, RPS2, RPS20, RPS21, RPS23, RPS24, RPS25, RPS26, RPS27, RPS27A, RPS28, RPS29, RPS3, RPS3A, RPS4X, RPS5, RPS6, RPS7, RPS8, RPSA, RUBCNL, RUFY3, RUNX3, S100A10, S100B, SAMHD1, SAP18, SCML1, SDHA, SELL, SELPLG, SEMA4A, SEMA7A, SEPHS2, SEPTIN11, SEPTIN6, SERPINB1, SERPINB6, SERPINB9, SERPINF1, SERPINF2, SERTAD3, SFT2D2, SHTN1, SIGLEC10, SINHCAF, SLAMF7, SLAMF8, SLC24A4, SLC25A29, SLC25A3, SLC25A5, SLC25A6, SLC2A1, SLC35E4, SLC38A1, SLC46A3, SLC9A9, SLCO3A1, SMARCA5, SMCO4, SMDT1, SMIM14, SNRNP25, SNRPD1, SNRPD2, SNRPF, SNX20, SNX22, SNX3, SOX4, SP140, SPATS2, SPCS1, SPNS1, SPPL3, SRI, SRP19, SRSF7, SRSF9, ST3GAL2, ST3GAL5, ST8SIA4, STK32C, STK4, STX12, SUB1, SULF2, SYNGR2, TACSTD2, TAGLN2, TAP1, TAP2, TAPBP, TBC1D10C, TBCA, TBCB, TCEA3, TCTN3, THEM4, THOC7, TLR10, TMA7, TMEM120B, TMEM14A, TMEM243, TMEM50B, TMSB10, TMSB4X, TNFAIP8, TOX, TPM3, TPM4, TPMT, TRABD, TRADD, TRAPPC1, TRERF1, TRIR, TRMT112, TRMT6, TSPAN13, TSPAN33, TSPYL2, TSTD1, TUBA1A, TWF2, TXN, UBA52, UBE2A, UBE2Q1, UBE2V2, UBL5, UBL7, UCP2, UNC119, UPF2, UQCRH, VAC14, VAV3, VCP, VCPIP1, VDAC3, VDR, VIM, VMO1, VOPP1, WARS1, WDFY4, WDR1, WDR41, XCR1, YBX1, YWHAZ, ZEB1, ZNF366, ZYX
Column: jci-133-169653-s102.xlsx-Table_S6-Unnamed_20
Caption: Supplemental tables 1-8

Paper: PMC10231997 (part 2 of 4)
